Paper: PMC10844833 (part 3 of 6)
Source: Rummagene, which extracts columns of genes from supplementary tables. Genes are given as human symbols even where the study used another organism, and not in the table's order.

Column: mmc2.xlsx-Supplementary_Table_S1-Unnamed_39
Genes (2231): MACROH2A1 ERAP1 HADHB VAPA CORO1A DDR1 SORL1 PCNP BMP1 DDX1 FGFBP1 CNOT1 STRN3 WDR82 ARPC1B ARL6IP1 EML4 COMT PRNP PRKDC USP9X PDIA4 GNB2 FGFBP3 HAT1 TSPAN14 CHERP PADI2 LAMB2 ALDH16A1 SDCBP L1CAM PDE6D COPS2 SLITRK6 ATP5F1D RPL7L1 GMPS ATP1A1 SEMA7A S100A6 UGGT1 UBTF SF3B5 NOP58 CDK1 YES1 USP39 EDN2 PLEC SLC6A14 COPZ1 RAP1A CUL4B APRT MITD1 NCAPG CNOT12 NPLOC4 CTSS S100A4 GLOD4 SLTM KLK7 WDR5 HGS TRAP1 RELA CFL1 CNP PDLIM5 TMEM65 RPL27 BAG6 RPS3 FTO AP3B1 CD2AP GAS6 COPS4 NEDD4 SYNE1 NUDT2 PVR PTS EFNB1 PGK1 ACTN4 EXOSC6 UBE2A PFDN2 BUB3 VPS37B CALD1 HDGFL2 DENND6A HNRNPA0 CORO1C EDF1 CXCL8 BAX SLC3A2 MAT2A TCERG1 SRSF9 MVB12A AHCY APEH VWA1 RAB2A ARPC3 SF3B2 HSPA13 SRP14 CAPG ADI1 CD109 SGTA CCDC6 ERP44 TYK2 ACAT2 BTD LMNB2 SEZ6L2 MAPK1 SART1 RALY TUT4 LSM3 ALDH1A1 PSMA7 RPUSD2 LAMTOR2 DPP7 YWHAE FNTA GCSH GRPEL1 CPM TTC38 HSPA6 COPS3 TES VSTM2L ENOSF1 LRRC40 ART3 ALDH3A1 RPL7 GFPT1 SELENBP1 G6PD NCKAP1 PSMC3 TBL3 AHSA1 AP1B1 PLPBP ACP1 SH3GLB1 GALNT6 CSE1L NAGA DNAJC6 FAM20C CD46 LNPEP CA9 GOLGB1 RFX1 ZC3H18 ASF1B GLRX3 CPAMD8 ATP5F1B AGRN PA2G4 COPS7A NCCRP1 RAP2B SQSTM1 TUBB4B MYG1 PNMA3 LYPLA2 UBE2N ELP3 CPVL TKT RPS5 APLP2 PPIC SMCHD1 LGALS1 CRKL FTH1 S100A13 PGAM1 G3BP2 CHMP3 CD44 KRT6A SF3B1 GLRX5 ANG VLDLR ME1 GRB2 GRN FAM20B INHBA MAPK14 TSPAN9 DSP PDCD6IP NECTIN4 ARHGDIA EFNA4 ACLY ACOT7 TRA2A NME3 EPHA4 RUVBL1 LARP1 RPL3 DTD1 KRT1 BABAM2 PSMD4 CRYZ PLAA UBE4A EIF2B2 LTBP3 ANP32A PAIP1 TEP1 VAC14 RBM8A SERPINB1 RPL4 MGAT1 S100A16 ADGRG1 CST6 RALB RAB6A FMR1 CHORDC1 CUTA GBE1 PLCG2 GCLC PFAS GNE TRA2B VIM FN1 CTNNB1 MPI RNF157 LGALS3BP CADM4 FKBP4 RBBP7 IARS1 PPP5C H2AC21 ZNF185 ICAM1 METAP2 KLK10 RRM1 ZC3H15 B4GAT1 NOLC1 EIF3I RPS8 HNRNPAB SRRT SUMF2 ST6GAL1 SRC RPLP2 SUPT16H RPL13A VAMP3 S100P RNASE4 UBE2I ACTR3 FUS PPA2 CAP2 IGFBPL1 MGAT4A UBE2V1 PTTG1IP HNRNPA2B1 SMARCA4 SLC5A6 WDR1 TWF1 RSU1 PGLS FAH TNFRSF21 IMPDH2 DDX42 PLXNB2 NEU1 PUF60 ISYNA1 CD63 NEDD4L SBDS NAA15 NENF APP PIN4 EIF2B1 TM9SF2 COX5B ENOPH1 GSDMB HSPH1 PDIA5 GLUD1 KIF11 BKGD UCHL3 RPL35 EIF3E AKAP17A CNOT9 COL18A1 RAD23B CLSTN1 PDCD4 TXNL4A ENO2 NACA BCCIP P3H1 FLOT2 RABIF SMPDL3B CLDN3 VAT1 UBXN4 NOTCH1 INHBB IDH2 NPC2 NMT1 SMS CCT3 FLNB TOP1 CFDP1 PRKAR2A DAG1 NTN4 RHOA ROCK2 ENAH IFI30 NAP1L1 CTSV CZIB HBS1L SFRP1 RANBP9 RPL37A DNAJA2 MYO9B PSMD12 XRCC5 ZNRD2 CAPN2 RPS25 TPI1 CEACAM1 MCM3 PRDX5 STAT3 SDC4 YWHAZ PRDX4 TSLIG3A EIF2A DOP1B XPO7 PRAME MAEA UBLCP1 LFNG CRABP2 NANS LECT2 ADGRL1 ABRACL ANXA1 SEMA3F SMARCE1 GPC1 HNMT GNG5 HDLBP RCC1 ITGB4 IDE ANO6 DNM1L EFNA5 PCDHGC3 TRIM28 VASN PCBP1 CAB39 OLFML3 DCK CAPZA1 EPHB4 PRRC2A SNRNP70 BCAT2 MDH1 SMARCD2 CAPZA2 SZRD1 DNAJA1 MYO18A MTPN PSMD8 CTPS1 ASS1 ARRDC1 PCYT2 HNRNPH3 FBLL1 NUP93 KLK5 FBXO3 RPS3A SDHA HPF1 TTYH3 SSB NAA20 UGDH RPN1 NIBAN2 NECTIN2 UTS2 CREG1 PHLDA2 GAA COL4A1 SULT2B1 PRPF8 BCAS2 XPNPEP1 PRSS22 PSMD10 PDGFB PFKP DNAJC3 RPS28 RPL30 AIMP2 QTRT1 PCBP2 ATP6V1G1 PAFAH1B3 UBE2V2 GAPDH PGM2L1 SNX6 PLBD2 NIF3L1 MANBA HIBADH FXR1 EHD1 CACYBP SLPI LRRFIP1 RPA3 FRAS1 PRKACA EXTL2 HIBCH GNAI3 RPS4X EIF4E RPSA PSMD2 PRPF6 EPHB2 UBE2K IGFL1 RBMXL1 LDHA ATP6V1A DSTN TGOLN2 WASF2 RPL7A KLK8 ITFG1 NAXE STIP1 RACGAP1 ARHGEF18 ITGB6 S100A2 TPR EML2 DBNL RPS27 ADSS2 XRCC6 RTCA VCP MYCBP CAST SMC3 F11R ZMYM4 PSMB10 STRN DNASE2 SARS2 AP2B1 KIF23 ABHD10 GSR SCARB2 NDRG3 PLSCR1 SAE1 COPS7B KRI1 ADAM9 MTDH AGO2 LGALS3 RPRD1B EFTUD2 RPS16 RPS18 EGFR SYPL1 PSAP HS6ST1 HEBP2 PSMB2 ACTR10 CTSZ WDR6 AARS1 TXNL1 GDI2 PLAT PGP NADSYN1 RPL15 STMN2 TPT1 EIF4G1 TGFB2 PDLIM7 FBLN1 SEC14L2 PCBD2 EFR3B SF3B6 APPL1 CBX3 ARPC4 SLC44A1 MYO1C SNRNP40 EXT1 PABPC1 LASP1 KARS1 CSDE1 PLOD1 SRA1 ECE1 SNRPD2 LOXL2 HEBP1 CST4 XIRP2 PSMA5 GALNT3 TMA7 GOT2 CKB RPS17 PI3 EPB41L2 SLC38A1 EIF2S1 TUBB6 POR DCUN1D1 NHERF1 TCEA1 MYO6 LSM4 EPHB6 RAB11B TIMCC KRT6B BAG1 MANEAL HPRT1 H3-7 UBA5 GSN CBX5 HSPB1 HNRNPU PITPNB BCAP31 NASP SPTAN1 PCDH7 PACSIN3 BRK1 NCBP2 VPS26B RNPEP TRIM29 C1R S100A10 KTN1 STARD10 EEF2 PRR14L ACY1 PRSS2 ACTR1A AZGP1 RPS23 GMFB PSMD6 NPEPPS PGRMC2 CIAPIN1 PACSIN2 KRT18 UCK2 DSG1 CAD ANXA7 FAM234A PAICS PDE12 CAPZB GNPDA1 PDIA3 ENO1 GBP1 FLOT1 AP1S2 ZFR PPIE EEF1G SEC13 PPP2R2A SVIP EIF4B LRIG1 RPS12 COPB1 S100A9 MYH14 ANXA8L1 OAT CSF1 DHX15 PSG9 TFRC GBA1 DENR PSMG1 FLII GLO1 RACK1 UPP1 PNP TSLIG3B ARIH2 PSMF1 C1QTNF3 S100A11 UBA6 ECM1 SMC4 CFAP47 COG4 GGCT HNRNPC STK24 TXLNA EPS8L1 XRN2 SF3B4 IMPDH1 AIMP1 RAB3D FKBP3 DDAH1 NSFL1C MSN CDON RBBP5 OGFOD1 RRBP1 EZR GM2A TALDO1 CCN2 POLR2A SMARCC1 SNX2 CD151 CBR1 TK1 DERA MYH9 IDI1 TRRAP ACTG1 MARCKS RAB8A DNPH1 GNL1 PSMB1 ELP1 DNMT1 PEPD RPS6 UPF1 CHST11 ECHS1 PCBD1 CALR BRD2 GALNT1 VPS4B QPCT P4HB S100A7 ASAH1 SARNP RPS13 CAT PRPF38B SSU72 HIP1R PPP2R5D RPE AASDHPPT MAGOHB WTAP CSTF3 SMARCB1 TGFBR2 TCP1 RPS21 TTLL12 PROM1 NUDCD2 PTPRG PSMD11 TBCA CTSF RARS1 PRPS2 PCNA DHX9 EIF5 CD47 WNT6 SLC12A2 MPZL1 PLOD2 POLA1 PDIA6 PSMB7 EFNB2 ZFPL1 ELAVL1 RBM26 PGD USP7 RTF2 ZNF207 AK1 SEPHS1 BCAM RAB10 UPF3B PRKCSH CSRP1 TNNC1 ESYT2 MMP7 EIF3L PPP3CA FKBP2 ZPR1 TNFRSF12A TSNAX DIABLO MICA DPYSL2 ACP3 KPNB1 TLN1 BLOC1S2 BLMH PPL FDX2 MACF1 LANCL2 DDX21 CNBP SECTM1 ACAA2 MDH2 APEX1 PICALM SMC2 SDF4 SPTBN1 ECH1 KIAA0319L PRP4K HSPA8 CDH1 NCDN QPRT TFPI ACTR2 SMC1A PSMD7 POMGNT1 TSN IMPA1 MOB1A ADPRS ARL6IP5 ARFGEF2 GGPS1 VAMP7 GINS3 PSMD3 TRMT112 NHERF2 PLCB3 PLS1 VPS37C LRG1 ELOB CSTB CHMP1B NCBP1 PPT1 SEMA3E YWHAQ NPM1 ANXA8 ASF1A SYNCRIP TPMT ADK ENO3 PPIB ILF2 PRPF19 PDCD5 CYB5A PYGB PPP6C AKR1B1 ALDH1A3 U2AF2 ACTR5 COL6A1 HBA1 GOLGA4 PTPA APIP COPA CLSTN3 RFK SFN AP2S1 DYNLT1 B4GALT1 FABP5 ARHGAP1 CPD NUDT21 EFNB3 TOP2A AIF1L MBNL1 RPS9 SERPINB6 NDST1 GYS1 CXADR MANF IQGAP1 SF3A1 FAM3A PRMT1 CLIP1 TNFSF10 AHNAK NCAM1 RPL23 HMBS EIF1AD DCBLD1 ANXA4 CPOX CTSD SLIRP PTPRS ARF4 PRPF40A SND1 POTEE RBP1 TRIP10 RPL32 VWA3B ITGA6 TATDN1 ANPEP PPP1CA TXNDC17 PAFAH1B1 ASNS KEAP1 ISLR SUPT6H GDI1 LARP4 HINT1 TXNDC5 CHMP2A LAMP1 PRKAR1B C1orf122 CENPB MDK AP1M2 LIPG EXOSC8 EPCAM DDX5 KMT2C ATRN RPL19 COX6B1 DAZAP1 ATP6AP1 MET MAP2K1 NUCKS1 GOT1 TXNDC15 ATP5F1A B3GNT3 NAXD DDX39A MYOF MYDGF MCM2 PBK UBR4 HINT2 EIF4A1 ADAM10 PGRMC1 BAIAP2 LLGL2 GRWD1 TUBA1B PRSS8 ATP1B1 ATP1B3 SRM ACOT13 AIFM1 EPHA2 KIRREL1 B3GNT2 ARHGEF17 CNN3 RPL10A USP5 DDAH2 GTPBP4 AKR1C1 LUC7L2 SSBP1 ACTN3 DCTPP1 ARPC2 CAP1 RUVBL2 COPS5 RBKS RNPS1 PPAN LRBA PSMD14 IL27RA UBA2 ATL3 BZW1 RTN4RL2 SYNGR2 TRIP11 KPNA4 NAMPT DLD RPL11 WDR48 CRK HLA-C RTN4R STAG2 BAZ1A ANXA6 SIAE CDK5RAP3 IL1RAP MARCKSL1 PFDN6 MCM4 PTP4A1 ARIH1 PSMD5 SNRPA1 ASL ALDOC HK1 CUL3 MME PARP1 CHST3 CTSL MAN2A2 CPSF3 ABHD14B GFUS MAPRE1 NRP1 LEO1 VTA1 HNRNPL SRSF1 HLA-A PSIP1 EIF2B5 RCN1 ADH5 RANGAP1 ADAM17 CPNE1 CASP14 C1RL CFB SMCO2 NCSTN RSF1 EIF6 HID1 BSG COA6 UBQLN1 VCL TNPO1 STX7 PDE4DIP CRISP3 ACYP1 AP1S1 ADGRG6 TMSB4X RMND5A PSME1 GALNT7 MEMO1 PTGFRN CMAS SRPRA ATIC WARS1 RABEP1 ALDOA FUBP1 RANBP2 PPME1 CACHD1 RPL29 RBM12 POLR2E CPA4 CD59 CALML5 TPP2 EFNA1 ANXA3 JAG1 EIF3D PODXL TXN PTGR2 HNRNPR UTRN PYGM BLOC1S1 MYH10 ADA STAT1 PDCD10 IDH1 OSGEP ANLN HAGH PRDX1 LMNB1 DSG2 PDAP1 YWHAH SNRPE G3BP1 PSME4 FASTKD3 RPL12 EIF3M HARS1 RPL24 PABPN1 AAMP SPTA1 EPS15L1 PRDX6 TNC NUDC PLAUR XPO1 DYNC1I2 PPM1B TUBA1C SRSF6 SNRPF LBR CNPY3 ISG15 PARK7 NIT1 AACS CUL2 HABP2 DDB1 SIL1 SUPT4H1 CAND1 NAA10 MGP CKAP5 PFDN1 PTBP1 VPS4A CANT1 CUL4A LAMC1 EIF2S2 LRRC47 TPM1 EIF4G2 DHX16 REEP5 TGFB1 ATP6V1C1 SRI RPL6 GALE HDAC2 DCTN4 ILF3 PAFAH1B2 FN3KRP CCS EIF3H LIMA1 MATN2 IGF2 VTCN1 A2M HACD3 CEP164 PSMC5 NME2 SLC4A2 DYNC1LI1 NAA50 HSPA4 SEMA3A PPP2R1A SLC38A2 ICOSLG TPM4 MKI67 AP2A2 LRP11 SH3BGRL3 RAB7A MGAT5 NOTCH2 RPL18 MVD CCT7 LXN TERF2IP CCAR2 SMU1 PAM SMG9 SCPEP1 LMAN2 RCSD1 FBXO22 ABCF2 GORASP2 EPHX1 CDV3 TSPAN6 SRPK1 TJP1 FAM3C PM20D2 GOLM1 TWSG1 ATP6V1E1 RBM4 GSS LIF FGFR1 INTS5 LY6D TPD52 C12orf57 SRRM1 PPP4C PLP2 HEXB BTN2A1 COL4A2 ARHGAP8 ACTB TP53I3 VPS29 CLIC4 PREPL CSTF1 EPHB3 CNDP2 PTPRK RPL36 CLN5 TRPC1 VAPB ENSA CSTF2T PSME3 SEC24C MAT2B IPO7 RP2 PGM2 ACAT1 CS PDLIM1 TINAGL1 LCN2 TMPO FUCA2 ARHGDIB COCH FH UTP25 HNRNPLL CRYZL1 TP53BP1 C4B HSPE1 WDR43 PTGES3 CSTA NQO2 IGFBP3 PTPRA TGFBI ECI1 C2CD2L IDS CILP2 MMP15 EEA1 TUBB8 CNPY2 HECTD3 RBM25 CCT2 ITGAV ARCN1 ARPC1A RAD50 GTF2A2 MGAT2 AAMDC UBE2S CPNE3 NUDT4 KDM2A RIC8A EPS15 PFN2 SUMO1 BLVRA GALM MED14 GOPC LCMT1 LDLR PURA LSM8 UBA3 DNPEP PSMA4 H4C1 DRAP1 RPS11 CAPRIN1 SMAP2 CLU PRRC2C PFDN4 PRMT5 CC2D1A LACTB2 PSPC1 IGSF8 HADH MVP EPRS1 GAN COPG1 OTUB1 IL22RA2 STRBP PLOD3 TAGLN2 RAB14 IPO9 IGFBP5 RABEP2 PKN2 PTPRJ LAP3 LAMA4 NT5C PHIP KIF5B MAN2A1 PSMC2 UROD DRG1 DDB2 CASK PGM1 STK4 PSMA6 DDX39B XYLT2 AOC1 GTF2I MPRIP RPS20 VASP IGF2R SMARCC2 ATF6B DNASE1L1 STMN1 GCNT2 ANXA11 MSH2 PDXP TXNDC12 AKR1C2 RPL27A FSCN1 SEMA4B DYNLL1 LRPPRC VPS13A HLA-F EIF3F PHF5A HNRNPD KLK9 PFKL STC2 MIF CHI3L2 SMARCA5 APOE SNAPIN SSRP1 EEF1B2 HNRNPM DYNC1H1 UCHL5 S100A8 LRRC59 CDC73 B3GAT3 ROBO1 CTSH GMDS CROCC RAB21 SF3A2 SF3B3 NARS1 MYH6 COTL1 EIF2B3 SEC23B BZW2 PREP LAD1 RAP1GDS1 GANAB CAMK2G GNPNAT1 ARPC5 RRP9 YBX1 CPE TIMM8A RAD21 MAN2B1 TWF2 GSPT1 AP1G1 VPS18 COX16 ALDH7A1 ERP29 CRIM1 DNAJC13 NONO DYNC1LI2 SUGT1 TRAPPC3 DLST GPAA1 GART CASP3 GFM2 DNAJC9 PLA2G15 GPR180 DCTN2 VARS1 LTA4H HDGF DCPS BPNT1 GIPC1 AKR1A1 NLGN2 TPM2 SPAG9 UNC45A AIP PPIA PLS3 EIF3A EPS8L2 AARSD1 GCLM CCT6A RPL8 SFPQ ACIN1 ESD PSME2 DARS1 NR2C2AP SNRPD1 CHMP4B PLXNA1 GLA NIT2 TBCC PSMG2 PNN SON LTN1 LARS1 SUPT5H UBE2L3 SPINT1 GSTM3 IRGQ CXCL16 AP2A1 CCNC CPSF1 CST1 ARF1 RPS14 KNTC1 DDX6 HNRNPA3 RBMX RNMT MOV10 HSPA9 FARP1 SNX12 CCDC80 ACOX3 CLTB ACYP2 SRSF5 DCBLD2 LAGE3 ATXN2L RO60 CD55 YTHDF2 EIF4A2 HYOU1 SEC23IP KIAA1671 NUDT1 PYCARD RANBP1 ULBP3 TJP2 ALYREF MAPK15 MTREX H1-2 HTATSF1 FAU RAB5C FAF1 SHISA5 CHMP5 RPS15A TARS1 GEMIN5 FERMT2 PAK1IP1 OSBP ATP6V1B2 KLK6 HMGA1 ARGLU1 CHST14 TCN2 GALNT2 COL12A1 MAP4 PSMA2 PSMG3 SLC2A1 PHGDH DDX17 IGFBP4 DBI FBLN5 HK2 PCK1 DKC1 FDPS IPO4 CYCS GOLGA7 NAGK NOP56 TF SF3A3 SLIT1 ADPRHL1 KPNA1 TIMP1 QNG1 API5 STXBP2 GLG1 USP10 BCLAF1 GMPR2 FAM50A RABGGTB NAE1 CRYAB IL6ST ECPAS ADSL CSNK2A2 EIF4H DIAPH1 STAM2 UAP1 CHD4 ALAD CHI3L1 RNASET2 U2SURP PDXK MAN1A1 CENPF IGFBP7 IPO5 PSMD13 ABCE1 USP15 PITRM1 MFGE8 AK6 PSMC4 OLFM4 CYB5R2 DLG1 PROM2 MRPS15 NUCLEOLIN SEMA4D MYLK CYFIP1 CKMT1A BLVRB SART3 HEXA RBM14 LIG1 SLC6A9 NEO1 TPBG CCDC124 FLNC UBL5 CHLSN PSMG4 SLC1A3 KHSRP SRSF7 PPM1G ERO1A MIA GPRIN1 NTN1 STAMBP ST14 CD81 GRHPR PIR LTBP1 FARSB PLXNB1 B2M YWHAB YKT6 ADGRL2 NOTCH3 GPI STRAP ACBD3 MEGF8 RTN4 ACSS2 PSMC6 PFN1 EWSR1 IGFBP1 SNX1 PRSS3 PRSS23 ITPA PTPRF DPYSL3 PAPSS1 MAPK13 SLC1A5 ROR1 EIPR1 CHID1 SNRNP200 GPX4 PTGR1 NUDT5 CUL1 EXOSC9 PKP3 PSMA1 ZRANB2 SOD1 HSP90B1 LAMP2 GNPTG MRI1 CYRIB WDR77 TIMM10 SORT1 DIP2B MB CANX LY75 SYNE2 ESYT1 AFDN RBX1 RBM3 CBR3 HNRNPUL2 SGSH RNH1 BOC DSC2 HNRNPH1 RPL22 TIAL1 FASN RPS19 NLN RPL17 NUDT3 LAMA5 AGL NUCB1 SERPINA3 HEXIM1 DUT LMNA SLC4A1AP EMD NUTF2 MYO1B CTSC MYO1D PSMB6 HSP90AB1 USO1 RPL31 STXBP3 VPS28 DDX23 GLRX RCC2 RPS2 VMA12 CD9 GPC4 GALNT10 HCFC1 TUBB2A SPTBN2 RAB35 GGH UBE2M ABI1 PLAU HNRNPK PCDH1 PSMD1 RPL28 SWAP70 UBE2L6 POLR2H PTMA PLXDC2 PLRG1 AFG2B CUTC BOLA2 IST1 PSMB5 RPL14 NUP37 RTCB TXNRD1 STEAP4 STOM TBL1XR1 FNBP1L CARS1 OSMR YARS1 FHL2 FEN1 PODXL2 CPSF2 OLA1 FXYD3 PIN1 IGFBP2 DPP9 RTN3 HSPD1 TIMM9 DBN1 PAAF1 PRDX2 LHPP CPSF7 RPL26 PABPC4 SMOC1 ARRB1 PLSCR3 CAMK2D SDC1 HSPG2 COX5A IGSF9 CAPNS1 CASP7 RHEB ATP6AP2 MATR3 ITGA3 UBAP2L DNAJC8 YWHAG OXCT1 LUC7L PWP1 LIN7C CDH3 LAMC2 LYPD3 SRRM2 ABCF1 RPS27A SMPD1 CHMP1A MRTO4 PDGFA NT5C2 TIMP2 PSMA3 PPP1CC CMPK1 ACP2 RPA1 CTNND1 ATXN10 THOP1 HNRNPUL1 TCOF1 FAT2 LDHB EEF1E1 CORO1B GABARAPL2 NUP214 ACTBL2 UBXN1 USP24 SNX5 MBTPS1 PLIN3 AP2M1 NSF TFG FBLN2 SUB1 HMGB3 GSTO1 CTNNBL1 ATP6V1B1 NUBP1 NAPA LRP6 MAP4K4 NECTIN1 DPP3 GYG1 MINPP1 SRGAP2 PPAT MIA3 MIX23 C3 GNAI2 SAFB LANCL1 CD82 RHOG KATNAL2 CDC5L SUSD2 KYAT3 GBP2 XPO5 EDIL3 DCD DUSP23 MDN1 CTSA ISOC1 PDS5A SOD2 EIF3G ANK3 CPSF6 NSUN2 CTTN TMED9 FHL3 BUD31 PRPSAP1 CLTC QDPR TIPRL CSPG5 SNRPA SRP9 TKFC ALCAM IGSF3 ACTN1 SCP2 EFEMP1 MCM6 FKBP1A PFDN5 ST3GAL1 UFD1 CLTA PCSK9 APOB USP14 TNPO3 PSPH PPP1R7 LSM6 ITPR3 PCID2 THBS1 LGMN SCFD1 NAP1L4 MCMBP DLG5 CELSR2 MYO5C FAT1 SORD PPP2CA GNAS GLB1 CARM1 GUSB ACO2 MEGF6 CP ASRGL1 NUP153 S100A14 CPNE8 NXN NRDC MTAP GLUL NIBAN1 IDH3G MEAK7 EVPL SRSF3 CBX1 VEGFA KPNA2 EDC4 TPP1 CSNK2B CCN1 LYZ CDC37 MGAT4B PGM3 TPM3 CCT5 EXT2 REXO2 SRSF2 NT5DC1 CDCP1 SF1 TSG101 OAF UBL4A SERPING1 EIF3B PPA1 RPL35A ZDHHC5 EHD4 P4HA1 PPP6R1 WDR12 MAGOH SEH1L PRCP NANP AMPD2 HLA-B BAG2 HUWE1 PSAT1 RTRAF CRISPLD2 NME1 HSPA5 HMGB2 GNS ACTL6A TACSTD2 DEK CTBP1 CLUH RPL34 RPL5 MYL6 HSP90AA1 KPNA3 LAMB1 AGR2 PPIL1 KIF27 MUC1 FLNA THRAP3 COPB2 RAN TMEM132A RPL21 LRP8 SCAMP3 LSR HNRNPDL CBS PPP1CB PDGFC CX3CL1 B4GALT5 SEC23A MTA2 DHPS PPCS KYNU RALA ETF1 MICB PDCL3 PCMT1 PHLDA3 DCTN1 VPS35 HFE SHMT2 ABHD11 UPF2 GALNS CNN2 SKP1 CD14 H1-5 CLDN4 ANP32E HSPA2 TUBB PSMC1 AK2 SNRPD3 B4GALT3 NIPSNAP3A LOX FUCA1 IFT25 ARFGAP2 ST3GAL4 CGN DYNC2H1 PKM NUDCD1 TSTD1 DKK1 AXL SERPINH1 UTP15 ANP32B GNB1 ANXA5 SOSTDC1 PTRHD1 DCPH1 SKIC8 EIF3J SEC22B STC1 RPL18A GSTP1 EEF1D CARMIL1 NUMA1 RPL13 HNRNPF MTHFD1 PURB SEMA3C TOR1B SEC31A RBBP4 KHDRBS1 XPOT ERH SCRN1 TBCD NT5E PXDN NAGLU CTBS CTSB CAPN1 VPS26A PITHD1 AP1M1 SRSF10 LMAN2L RRM2 GABARAP OSTF1 EBF2 AKR1B10 IMPA2 RARRES1 SKIC2 DNAJB1 RAP1B BANF1 MYO5B CCT8 PRKAR1A SULF2 COPS6 PPP4R3A QSOX1 B3GALT6 PNPO CLIC1 BNIP1 CST3 RIDA EIF4A3 RDX SEC24A BROX STAU1 TBCB UBA1 CPNE2 SAFB2 GPS1 HMGCS1 SPINT2 SERBP1 ATF6 NAA25 PSMB4 ITGA2 EIF5B PEBP1 NPEPL1 DSC3 EXOSC7 COPE RHOC ALDH9A1 LIPA JUP DYNLL2 CCT4 ITGB1 CBFB HEATR5B UGP2 SLC44A2 PAK2 GET3 CD276 PTK7 ELOC ERCC6L ACO1 SNU13

Column: mmc2.xlsx-Supplementary_Table_S1-Unnamed_43
Genes (2371): STMN1 ARPC1A TNFRSF21 NIBAN1 DNM1L PGM1 IGSF9 DCUN1D1 ARFGAP2 VAC14 B3GNT2 HOOK3 HNRNPH3 BIRC6 RPL22 CFB DDX21 MAT2B DSTN NUP98 CST6 G6PD PDS5A IFI30 KLK9 CMPK1 RNPEP FBXL18 DYNLL2 SMARCC2 PDCD10 GRB2 HEBP1 ECH1 NME2 AMPD2 RBM14 NEDD4 GBE1 CD63 C4A LAMC1 CNP FRYL TSN FKBP9 NAPG GLIPR2 ZNF185 GNPNAT1 ICAM5 PAPSS2 CTSF STIP1 EIF2S2 DCTN5 INTS5 PM20D2 AP1M1 STRBP GSTP1 SH3BGRL TSPAN6 SDC4 SBDS DCPS MARCKSL1 C1orf122 HSPB1 U2SURP SSRP1 CRKL EEF1D GGH EIF4A2 DPYSL3 ADH5 AP1M2 KLK10 LGALS3 CLINT1 MIX23 CHST3 PSME1 TRIM25 GPS1 LYZ NAGLU CUL5 NUMA1 FMR1 CILP2 DYNC1H1 USP10 HNRNPAB AGO2 PLSCR1 GINS3 OLFML3 DNAJC10 SLC44A1 USP7 PGP KYAT1 MFGE8 SNAPIN EIF4E MTA2 PSMB4 KRT6A SNX2 AXL LRRC59 MKI67 PTPRA HDHD2 CLDN3 CROCC VPS4B CCT7 GGPS1 CTSB PGM2 PFN2 SEC31A DDX6 RPS3A EIF4A3 PSAP EIF5B MYO1B PRPF4 PSMD8 CCT4 TTC38 CD14 RAD23B HSPE1 TUBA1C EXOSC9 ARRDC1 PLRG1 GCLM IQGAP1 VARS1 GBP1 RPL27A WDR77 CD2AP VAPB SRRT GNPDA1 MICA HNRNPC PKM PPT1 ANXA3 CALR RPS10 NUDT2 LAMA4 KRT18 IARS2 COL6A1 PAFAH1B3 CSRP1 TSNAX DR1 TTC9 LARS1 MPZL1 UBE2A SLIRP NIF3L1 ABRAXAS2 SNRPD3 APEH AAMDC DNMT1 LDLR ATP6V1A CYB5R2 SPTBN1 PSMB3 PNMA3 HAT1 CNDP2 HADH FH GALNT6 UBE2I TRIM33 GMPR2 HMGB2 HSPA6 PDE4DIP PITPNB ABCF2 PLAT S100A2 NT5C ELP1 EIF2A IGSF8 LRRFIP1 RPA1 COPS2 RPL8 ARHGAP1 XRN2 ATP1B3 LAP3 DDB2 M6PR RNH1 COTL1 HDAC2 AHCY EPS8L2 RPL18 ATP6AP2 ROBO1 RPL23A ATP6V1H PPP4R1 RABGGTB EIF2S1 EIF3G TRA2A NAGA OTUB1 COPB2 RTN4RL2 STXBP3 SUMO1 CAPZB PSMB5 GSN PSMC6 THYN1 PLAU H3-7 RBM3 SERPINA3 RARRES1 STARD10 RABIF CLIC1 MYH15 ACTR2 CCN2 RPUSD2 MIOS SEMA3A HNRNPM SEMA4B GTF2I EEF1B2 VTA1 SLC7A5 OGFR FLOT2 SLC5A6 RPL32 ACTB DDX17 IGFL1 STRN PPP1R7 NAE1 EPHA4 DSP PABPC4 EIF4B NEDD4L RPS15A RHOC HYOU1 U2AF2 SNX1 SERPINB6 PSMD3 MOV10 ITGA2 PRB4 AGRN NECTIN1 SUPT4H1 LYPLA1 PYGB DCTN3 TRIP11 CSNK2B H1-4 ENOPH1 CHST14 PRKCSH PARVA NARS1 IAH1 BANF1 SRRM2 EPRS1 EXTL2 EBF2 HMGA1 SRA1 ZFYVE1 NIT1 ATP5F1A NUCLEOLIN TJP2 RSU1 B3GAT3 KPRP CPNE1 ATF6B AHNAK SLFN11 BUD31 TES LSR CDK5RAP3 EDF1 UBAP2L TAGLN EML3 PTPRK PRKAR1B RBM4 CNOT9 COPS7A CXCL16 DNAJB1 IDH1 ELAC2 POLR2E DAZAP1 EIF3A CPE NUDT21 SF3B4 BLVRA CNOT12 RAB18 COL18A1 ZFPL1 RBM12 ABRACL CDC73 SKP1 KRT6B RBX1 IPO9 SNRPD1 PML VCP TXNDC5 KIF27 RPL18A CZIB ERP44 ANXA11 SLPI FAT2 DDX23 ACAA2 SEC22B SEC23IP BAX BSG MGAT2 MON2 XPNPEP1 RPL7A DDX39A FBLN5 RBPJ SRSF2 NADSYN1 BCAM NPC2 DYNLL1 CFAP20 RABGAP1 VWA1 MATN2 LOXL2 SLC12A2 DBN1 NCAPD2 XPO4 LY6D RAB7A SLC39A10 YBX1 MYG1 HGS PLXNB1 ADSS2 CALML5 NDST1 PSMC4 ANXA4 MAPRE1 NCAPG PSMG2 HLA-F RAP1A EFNB1 PEX3 COMT KRAS CS HEATR3 GPI COPZ1 DUSP3 ABCF1 IGBP1 TCEA1 PPIE B4GALT1 CSTF1 EXOC4 TPM2 PPM1G MYH14 AK2 STMN2 PFDN2 MAN1A2 PPP2R2A DCAF8 PRRC2C CBR3 ZYX CAPG RPL37A VAMP8 RPS25 SRP14 CARMIL1 DCK DCBLD1 PBK ANP32E AGL LAMC2 PTPRS PLS1 ARHGEF17 PPP2R1A UFC1 TACSTD2 PPP3CA RPS19 MYO18A IPO7 ACYP2 NOP58 SYNE2 SNX5 GSTO1 LY75 LACTB2 ITPA PRKAG1 TIGAR RPL13A AP3B1 YWHAG CTPS2 LAMP1 RELA CNOT1 RPL7L1 SEMA4D PGM3 METAP2 UBLCP1 MDK ISLR SUPT5H LTA4H CASK RPS28 ETF1 ANPEP RPS27A POTEE GPX4 LOXHD1 ADGRG6 UBA2 CASP3 RACK1 CSDE1 WDR26 RSL1D1 HIBADH PRNP PTGR1 RAB5C HERC4 WDR12 GOLIM4 TUBB6 GET4 NACA DNAJA2 GBA1 CD9 ADPRS TXNL1 VPS35 USO1 PDXK TRAPPC3 ELAVL1 SRRM1 GOLGA7 KARS1 NXN CAPRIN1 VPS37B MDN1 DKK1 PSMB2 GNAI3 TINAGL1 ACTBL2 YWHAQ SRGAP2 ARL6IP5 PSIP1 MAGOHB RANGAP1 API5 SSU72 RPS17 TFPI UTS2 BAIAP2 MRI1 PCBD2 NT5E CYRIB CCDC80 S100A4 SUPT6H RAB11B RPL5 KIRREL1 WDR5 SF3A3 NME3 TCOF1 TCP1 CEP164 UBA6 VASP LTBP3 TPD52L2 ACIN1 ILF2 DLG5 PRDX3 LRP11 NUP133 TRMT1 ACSS2 ABCE1 PARP1 SHMT2 GNE MAPK14 PCBD1 EXOC5 TP53BP1 ATXN10 EIF3L INPP5B SKIC3 PTPRJ DBNL GLUD1 MSH2 PSMD12 EHD4 RAD50 GPRIN1 PRKDC MIA LAMP2 SYPL1 RBBP5 MB BCLAF1 LIF FERMT2 SLIT1 SLC29A2 UBA3 XRCC5 UBL5 MGAT1 FASTKD3 ENAH PEPD TFAP2D MANBA PURB CHP1 UTP3 SRP72 LDHB MAPK15 PRPSAP1 CPA4 PTBP1 RPS12 ASNS THSD4 ARHGDIB RPL21 CCDC86 PDE12 GDI2 IGF2 CHAC2 GALNS PNPO SUSD2 CENPF IPO4 ATRN GALNT10 TALDO1 UBQLN1 VAPA RHOG ANP32B TUBA1B PRMT5 DCTN1 BLOC1S2 TOR3A AKR1B1 APP RALGAPA2 RPL7 CD82 CNN2 ANK3 CNPY2 RTN4 ARL2BP SLC3A2 DPP7 APEX1 ADGRG1 BICD2 NUP205 PKP3 TRIP10 HIKESHI NEMF ARFGEF2 EWSR1 COA6 GORASP2 CLSTN3 DSG1 CPSF7 DTD1 AP2S1 FKBP3 PDCD6 WDR48 PKP1 HEATR5B RCSD1 CAT NUP37 P4HB SCAMP3 NCAM1 TANC1 POR RPL11 TPR CIAPIN1 EDN2 MYLK PLAUR SERPINB5 STOM DUSP23 PSMA1 ALYREF RRM2 PNN B4GALT3 MAGOH GNG12 DUT UPF1 LNPEP SPTAN1 EXOSC1 BAG6 KDM1A CADM4 SELENBP1 IDH2 TPBG TMPRSS13 MYO1D PRDM10 RPL6 MYOF IGFBP5 DHX16 LAMB1 STX7 GDI1 ITGA3 SDCBP2 HSP90B1 SLK SND1 RPSA OAT PROM1 RPL23 PRSS2 HSPA4 RPS16 ACTR10 KPNA2 KIAA0319L ZW10 ITGB6 HNRNPA3 RANBP1 PTPRG PREP MACROH2A1 GALE NECTIN2 ACO1 APOA1 NLRP2 OGA SMC3 PXK AP1G2 TFG RALA PRDX5 MMP7 GOLGB1 PCBP1 RPS6 PHF5A ARGLU1 SMPD1 IL22RA2 NAA25 TMPO ASF1B RFK KEAP1 EIF3F HNRNPD OLA1 ZDHHC5 AP1G1 HDGFL2 TARS1 LFNG RBMXL1 KNTC1 SLC2A1 IDI1 HUWE1 RAB21 COPS7B TTC17 PDGFB PLS3 FAM50A RAB25 IGSF3 GLUL RABEP2 UPP1 ERO1A HTATSF1 RALY NEO1 NACC1 GLG1 UBE2L6 CXADR STAM2 PRP4K EIF6 XPO1 COPS4 UGDH GANAB NSF FTH1 SMS PLCG2 UBE2T ZC3H15 HNRNPF TTC1 ECHS1 TKT PDGFC HSP90AA1 UBE2K ADAM9 PDCD4 S100A7 MYADM PYCARD RPL17 HINT2 C4B DSG2 VAT1 CLTC AASDHPPT LOX GLMN DDB1 DNAJA1 GPHN DARS1 PSMA4 PRSS3 MAP2K1 UPF2 TGFB1 RAB4A HDLBP PRPF19 CACYBP PDCD6IP ALDH7A1 SYNCRIP PSMA2 MOB4 FBXO3 GALNT2 ATP6V1B1 UBE2N NAMPT IQGAP3 MTHFD1 EEF1G VAV2 LSM8 GALNT7 HSPA9 CD276 MCMBP ARHGEF2 COX4I1 NONO GLOD4 ISG15 VSTM2L PSMD4 HNRNPUL1 DNASE2 YTHDF2 HK1 KHSRP EFNB3 PLOD2 GTF2A2 CPNE2 ARPC1B FHL2 NUDCD1 USP9X CNN3 UBE2Q1 MDH1 DKC1 JAG1 NCBP1 VIM NOP56 DDAH1 CAST CGN DPP9 ACTN1 ARG1 EPHX1 CRIM1 RDX PSMB7 SRI TIMCC PSMB8 DRAP1 LYPD3 TGFB2 CAPN2 DCTPP1 ARPC3 SGTA PIR ERH H2AC21 KLK7 GLTP TBCB RBM28 LRP8 SEPHS1 GFM2 BTD ASCC1 ALDH1A3 ST3GAL4 RCN1 C12orf57 ELOB CARM1 NAA50 AK1 A2M ANG SF3A2 AAMP SUMF2 RPL24 LRIG1 LSM6 HPF1 PSMA6 SMPDL3B AARS1 PDLIM5 CSPG5 FGFR1 POLD1 EIF2B2 ELP2 PPP1CB PLSCR3 ALDH16A1 GMFB CTSC SUB1 SLITRK6 IL27RA ZNRD2 TKFC TPD52 AKR1D1 TRA2B CTBS TXNDC12 FARSB PDCL3 POMGNT1 SCRN1 DIABLO RNASE4 UCHL3 TCN2 COMMD9 COL12A1 CUL2 C2CD2L EIF2B4 CFAP47 PREPL PTGR2 MRPS10 FAM91A1 LSM12 BID GAN PURA PDLIM1 MEMO1 GAS6 SAE1 DOCK9 TJP1 CBX5 IGFBP7 CD47 LMAN2 FAH COPS5 CUTA SNU13 CHMP1A P3H1 PGRMC2 GRN ZNF207 FDPS MAGI3 TPMT HFE TF RPL30 RPS27 EFR3B UBA1 PCK1 LSM4 ERAP2 GFPT1 UFSP2 STK24 PROM2 ST3GAL1 PSPH KPNB1 EGFR ATP6V1E1 REXO2 CPNE3 NOLC1 TBCD NUCB1 LMNB2 WDR43 LGALS7 MCM3 SLC20A2 SGSH CTSV TTC9C FLII TRMT11 PRMT1 CBFB ACTG1 AKR1C1 ECE1 MYH4 CORO1A SPTA1 CSTA SERINC5 INSR PPIA LGALS3BP SHKBP1 PODXL FN3KRP HNRNPR PRSS23 MAN2A1 ROR1 NPEPL1 CHI3L2 TNNC1 EIF3I TSTD1 PI3 MANEAL EIF3B SEC23B CAP2 PCYT2 SLC7A1 PSMD5 MAPK1 EXOC7 IRGQ PLIN3 TXLNA PNP DNAJC13 NRBP1 MRTO4 TSPAN9 ATP1A1 CP ERAP1 SMCO2 TNC SDCBP DIAPH1 IGFBP3 EFNA1 FAM241B NPM3 DAG1 GNB2 DDX42 BPNT1 BTN2A1 ARPC2 DDX39B SUGT1 SH3GLB1 TTYH3 MGAT4B HK2 PTTG1IP PSMD10 EVPL BLMH QSOX1 STX4 GAA UBE2S LIN7C SRPRA AP1B1 COX5B LMNA SEMA3F CHMP3 KYNU RBBP9 WDR18 H1-2 PCDH1 CSTF3 EFNB2 PUF60 TNPO3 RBP4 DYNC1LI2 DRG1 LMAN2L USP25 GEMIN5 SSB RBMX MCM5 C1orf198 CRYZL1 GIPC1 PIP LUC7L PTGFRN CDYL PFAS MYO1C CTSZ NT5C2 SMARCA4 CANX LANCL1 CAMK2G AKR1C2 MGAT5 OSMR STAM CD55 RBM25 PLEC CFDP1 SLTM HNRNPL QNG1 MARCKS ST6GAL1 ATE1 RPS5 AGA DCBLD2 FAM234A CCN1 TNFRSF11B NOP2 ITGB4 ACP3 MYH9 SERPINH1 LCN2 PFDN5 SRSF10 RPL27 RPL4 PFDN6 PKN2 NIBAN2 CFL2 OCLN PLA2G15 NASP NUP93 ARRB1 CRISP3 CDC5L CDK1 GNAI2 HIP1R LSS TRMT112 NLE1 ARL3 VPS25 QSOX2 S100A14 MCM7 LRP6 MEAK7 S100A13 LUC7L2 SCARB2 SMC4 KATNAL2 PLXNB2 SAP18 EIF5 TBL1XR1 ADGRL2 EIF3J UBTF EFTUD2 SNX3 PDIA3 PTK7 RANBP3 PRKAR2A CKAP5 DEK TTLL12 TP53I3 RPL31 PDIA4 PICALM NOTCH1 TDP1 ELOC MYL6 PTMA IL6ST BROX GNS SPINT1 HSP90AB1 CLTB GART CRISPLD2 PAFAH1B1 LAD1 DHX15 CELSR2 ANKMY2 EIF2B5 GM2A MBNL1 GOLGA4 ATP6V1C1 CAB39 SCPEP1 CBS HINT1 TPP2 PCK2 PGK1 LGMN MCM2 FURIN EPS15 FAM3A CRYZ ACTN4 LANCL2 TNPO1 ROCK2 RCCD1 HMBS CFL1 PGLS PLXNA1 PCNP TPP1 SLC6A9 HELZ2 POLR2G MAN1A1 ARHGDIA PPP5C PPP2R5D NCBP2 VPS28 SF3A1 RO60 TXNDC17 BCCIP XPOT GMDS PSAT1 FAM3C CYCS PPIL1 GYG1 HNRNPH1 CAND1 NEU1 CYFIP1 NDRG3 TYMS EFHD2 FUCA2 MCM4 BCAT2 CAD PSME4 ATP6V1B2 ZRANB2 NME1 ACP1 AKR1A1 TAOK3 GNAS POLR2H PFKL GPC1 RNMT GNB4 RAB8A ACAT2 CD81 IMPA1 UGP2 TCERG1 IGFBP2 HAGH GFUS TPM3 LASP1 RIC8A NPLOC4 CACHD1 COPS6 AARSD1 STAMBP RTN3 HIBCH ATIC PLBD2 VASN FLNC KLK6 TIMM9 RABEP1 DYNC1LI1 BZW2 RPL29 FAF1 QPCT ITGA6 SF3B3 TUBB8 DPYSL2 NTN1 MEGF6 NUDT4 SMOC1 STXBP5 EIF4G1 MATR3 HSPH1 CTSS ARHGEF18 GLO1 SNRPA FUCA1 CCDC124 THRAP3 PPP1R14B CPOX UBL4A UTRN CSNK2A2 ELP3 PCSK9 PLXNA2 ACTL6A CKMT1A NAPA GLRX3 F11R MTREX XPO5 TRIM29 DHX36 CPD NQO2 H1-5 IL1RAP RECQL KCMF1 NUP210 FN1 SUPT16H SIL1 MCM6 ATF6 EPS15L1 ACBD3 EPHB6 EFNA5 ITGB5 AK6 PPA1 GAPDH INPP5F AP2B1 SRC IPO8 CAP1 FAM20C SPINT2 KIF23 AHSA1 PPIL4 H4C1 EEF2 EIF4A1 ACY1 CCDC6 PPP1CA TLN1 YBX3 ENO1 ETHE1 XRCC6 ITCH CPSF6 KHDRBS1 ISOC1 S100A16 TFRC CUL4A PSMC2 PLCB3 GGCT MANF SF3B6 TYRO3 YWHAH UROD JUP PAK2 LLGL2 PRKCI CDON LAMB2 WNT6 EPHB4 HNRNPU PCBP2 MIF ST14 LGALS1 GNB1 HCFC1 NAXE TTC13 MET YKT6 RUVBL2 RPS11 POF1B MAP4 ADAM17 HRAS PACSIN2 MDC1 CD151 SKIC8 SMAP2 HSD17B4 GRHPR NCK1 NT5DC1 COPG2 CTNNBL1 STAG2 CNOT3 CDC37 TXNDC15 PPP2R5E KIF5B SNRNP70 MACF1 RPL14 PSMD6 PTPRF GSKIP HEXB RSF1 PITHD1 PSMG3 MTAP RAN CCT8 HS6ST1 HOMER3 G3BP2 PDXP CUL1 PABPN1 C1QTNF3 DSC3 NUCKS1 PSMD14 PPIC AP3D1 CHMP2A SMARCE1 PPCDC HEXA FASN PIN4 PA2G4 BUB3 ASRGL1 SH3BGRL3 CLN5 RPS13 ITFG1 COMMD4 GLB1 GSDMB CDH3 CSF1 RPS4X ERP29 RAP2B PPID RNASET2 PSMD1 SSBP1 ARF6 DNPH1 PDIA6 PSMD13 IMPDH2 REEP5 ANP32A RTRAF HACD3 PHLDA2 SRM B4GALT5 TUBB4B VPS26A COX17 KPNA4 AOC1 RAB3D ALDOC AZGP1 ATP5F1B TIMM13 MOB1A CENPB RACGAP1 LAGE3 HEBP2 MYDGF OSGEP CUTC CHMP4B ACTR1A CRABP2 XPO7 GOT1 RPL12 SIAE TMSB4X RP2 TIMP2 CA9 NPTN SLC4A1AP IGFBP1 ADPRHL1 FGFBP1 USP15 SEC23A RCC1 SEC14L2 HARS1 IMPDH1 FUBP1 RBBP4 ME1 CTSD GSR COPS3 ACOX3 DENR MICB GRWD1 GSTM3 NAA10 PCMT1 PAFAH1B2 MGP TAGLN2 S100A9 MME PPP6C KMT2C YWHAZ SRSF6 EFNA4 S100A10 KIFBP BKGD PDHA1 NUP160 SEMA7A CASP14 ARPC5 EIF2B1 RPN1 ECI1 PTGDS APLP2 EXOC3 AP2M1 VPS26B USP39 ACTN3 SECTM1 ZC3H18 ACYP1 OGFOD1 POLR2B IMPA2 SEMA3E PPCS CTTN TRIM28 ANXA7 RAP1B KYAT3 NRAS CANT1 PRDX4 NCDN MTDH ZC3HAV1 ABI1 TOP2A WDR13 CCDC50 IFT25 EFEMP1 ARCN1 STRAP CREG1 B4GALT4 PCDHGC3 DDX5 DCPH1 PGD CLASP2 TRAP1 TNFSF10 PPP4R3A CPSF3 HID1 MGAT4A COPA OXCT1 NRP1 ANLN CD109 MIEN1 CTNNB1 SF3B2 IGF2R EIF3E ADAM10 STC2 MAT2A PPIB UBE2L3 PDGFA UCHL5 LARP1 GRPEL1 EPHA2 KIN S100A6 RPL34 AIMP2 PSME3 SAFB2 EIF4G2 PGAM1 PGM2L1 PAIP1 NPEPPS RBM22 PYGM CCT3 RPL26 PADI2 GUSB SNRNP200 COPE FAM20B NSFL1C CLSTN1 EXOSC8 CSE1L BLVRB KLK14 PRSS22 CHST11 YPEL5 CALU SART1 CPSF2 SERPING1 CRYBG2 TIAL1 LRRC40 RBM8A VPS29 RRM1 CYB5A CD46 CAPZA2 VTCN1 PSMD7 SRSF4 EHD1 TUBB2A TIMM8B USP14 PSG9 DIP2B HLA-B ETFA LYPLA2 GALNT3 SMC1A FBLN1 UGGT1 ESD SORT1 WASF2 DHX9 GPC4 FXYD3 PSMC1 PTPN11 PLOD3 GABARAPL2 RPL15 ZFR CLIC4 SRSF1 PLAA TPM4 CKB ALDOA SFN SMARCC1 ANXA1 NMT1 NPM1 AIMP1 OBP2B RANBP9 EIF4H ESYT1 AKR1B10 FABP5 ATP2B1 UBE4A YES1 TYK2 RPL9 G3BP1 RARS1 SWAP70 PLP2 NUDCD2 ENO2 OPA1 C1RL PPP1R12A PSMA3 SFPQ UBR4 PPP4C SLC6A14 PTRHD1 RPS2 HSPA13 VAMP3 DDAH2 OLFM4 SMG9 POLR2D PSMB6 EPHB2 NAA20 CTSA MMP15 YWHAB MVD CRK RRAS2 SYNE1 B3GALT6 TPM1 PPIH ZPR1 NOTCH3 GOLM1 UPF3B SOD2 AQR ADA GLRX GBP2 CHORDC1 B4GAT1 GCLC HMGCS1 ASF1A ME2 ACOT13 B3GNT3 PCID2 LXN STUB1 LSM3 NUTF2 ECPAS SRP9 RPL3 EIF1AD SORL1 SCRN2 PSMB1 MBTPS1 CAPN1 AP1S1 SYNGR2 FNBP1L LDHA POLE3 ANXA8 PRPS2 PPAT AP2A2 DBR1 ANO1 EIF3H NAGK SMC2 ARMC6 EIF2B3 INHBA CDV3 EPCAM KLK8 JPT1 ENO3 INHBB DSC2 PSMD2 CDCP1 GMPS IPO11 RAB10 GCNT2 SNRPD2 MYO6 PRKAR1A ASS1 DSC1 PPM1A YARS1 CAPN7 VLDLR FTO CTNND1 DNAJC8 PFKP TIPRL LIG1 COL4A2 NECTIN4 GPR180 RCC2 THBS1 PTP4A1 EZR NOTCH2 CTPS1 B2M YWHAE HSPD1 NCKAP1 PAICS MSN RPL10A ARF1 HLA-A PDAP1 NIT2 THOP1 LRG1 CD44 PLXDC2 MYH6 RRP9 ACLY POLA1 NUDT5 PEBP1 KTN1 XYLT2 ADK SERBP1 TXNL4A CPM SERPINB1 AP2A1 SMYD5 IGFBP4 STEAP4 GLCE MAP4K4 KMT2B TOP2B RBP1 PPME1 HPRT1 ANXA5 VPS37C UNC45A BCAS2 S100A8 TMOD3 SRSF5 MOCS2 PARK7 PLOD1 C3 HSPA8 TGOLN2 IDE RPE STAT1 PSMG1 NAXD CCT6A RTN4R GYS1 AFDN RPS14 IGFBPL1 PTPA CXCL8 NAA15 CLDN1 RPL19 OAF DBI PPP1CC PRPF8 SEC24A PPA2 CARS1 CDH1 APOBEC3B RPS18 RPS20 EIF3K RIDA COPB1 IARS1 CLIP1 EEF1E1 KLK5 CHERP DLD RPLP2 MVP SDC1 FBLN2 CEACAM1 NSUN2 BMP1 GALNT1 MYH10 APRT DCTN2 PPP2CA SEC24C HSPA2 GLA PHGDH ASL FAT1 CST3 NUP85 KLC1 LBR NXT1 TNFRSF12A ADI1 TBL3 DERA PSMA7 SNRPE LMNB1 EML4 S100P FLNA FSTL3 HNMT PKP2 SFRP1 PABPC1 IVL CUL4B GAPVD1 PRDX1 ADSL PRSS8 SLC38A2 EPHB3 PVR DNAJC9 NANS SDHA CX3CL1 IPO5 NTN4 AAR2 LCMT2 ARPC4 RPS7 SPTBN2 CSTF2T EPS8L1 NHERF2 UBE2G1 ITGAV BOLA2 STK26 ICAM1 PAAF1 RALB SULF2 SON CBX3 EIF3M TATDN1 RBBP7 DYNC1I2 RAB35 POLD3 NRDC BOC CIB1 ACTN2 GGA1 WDR33 SLC38A1 TXNRD1 PPP6R3 RAB6A CBR1 PRDX6 VPS4A APIP GNAO1 CDC42 TPT1 DDX1 SRPX2 PCNA HDGF LRPPRC ACO2 OSBP EEA1 LAMTOR4 EXT1 TRRAP RTCB LRBA DCTN4 RPL28 CLU FKBP15 CORO1B ATP6AP1 TM9SF2 FKBP1A KDM2A CCS QTRT1 LAMA5 CPVL PTGES3 HNRNPA2B1 MAN2A2 ANKFY1 TWF2 CORO1C CLUH CCNC WDR1 FUS RPS3 UCK2 SEC13 TMBIM1 FHL3 MAPK13 RPS21 FEN1 PAM TSG101 NR2C2AP DCD RRBP1 ARF4 CUL3 TMA7 PSMD11 FNTA UBE2M WDR6 PCSK1N ARL6IP1 TSLIG3A HNRNPK ARL2 CPNE8 UBE2V1 RPL35A KRT1 COL6A3 BRCC3 PTS TDRD15 CSF2RA DLG1 CHI3L1 FAU HNRNPUL2 ACTR3 STXBP2 HMGB3 ECM1 NUDT1 SSH3 CPSF1 SLC1A5 MDH2 ILF3 ENOSF1 SRSF3 TWF1 CCT5 PLEKHA6 NIPSNAP3A AIF1L SLC44A2 WTAP CRYAB CNBP PACSIN3 GSPT1 BZW1 DYNLT1 ADISSP MIA3 RAD23A PRPF40A IST1 ABHD14B TGFBI RTCA KIFC1 PLBD1 MAN2B1 CHD4 CCT6B SGCE DNPEP USP24 ARHGAP8 DDR1 STAT3 SLC1A4 ISYNA1 ATXN2L CHMP1B ANXA6 BRK1 PRKACA TIMP1 PEF1 NCSTN SART3 LAMB3 PITRM1 VPS18 PLPBP SRSF7 NCCRP1 CTSH PSPC1 GNL1 RHOA RPRD1B SLC4A2 C1R MAD2L1 CPAMD8 S100A11 ALDH9A1 PIN1 NAP1L4 RUVBL1 DNASE1L1 SMARCD2 ACOT7 RBM26 MSH6 FLNB CAPZA1 CHID1 LTBP1 EXOSC7 ART3 VEGFA AIP QPRT TRMT6 PSMA5 SHMT1 CMAS CCAR1 EPB41L2 ADGRL1 NLN YLPM1 MITD1 CTBP1 SF3B1 TSPAN14 PSMC3 CD59 TBCA PSME2 TMEM132A GSS RMDN3 PXDN ALCAM TMED10 FLOT1 COPG1 ICOSLG RHPN2 CAPNS1 FSCN1 VCL GET3 MTPN SCFD1 HNRNPA0 STC1 RAB2A MUC1 CCAR2 ITGB1 APPL1 PFDN1 NUDC TPI1 LRRC47 PSMB9 AACS EXT2 HLA-C CSTB FKBP4 SAFB RPS9 MINPP1 PSMC5 TWSG1 EIF3D CCT2 DNAJC3 SDF4 HEXIM1 DHPS PCDH7 ATP1B1 PFN1 PAPSS1 TUBB USP5 COCH ANXA8L1 ACVR1 WARS1 ALDH1A1 RNPS1 PPP4R2 CIAO1 ADAM15 NLGN2 EML2 CASP8 CALD1 HSPBP1 SEMA3C DPP3 GOT2 UBXN1 HSPA5 HSPG2 CLTA SOD1 RPS8 PRCP AIFM1 NAP1L1 LIPG SARNP HNRNPDL PDCD5 SCP2 MAN1B1 MLEC SH3BP1 PRDX2 SPIN4 SMU1 COL4A1 SEZ6L2 CALCOCO2 CTSL NHERF1 SMAP1 UBE2V2
